Paper: PMC4763188
Gene lists read by software from the paper's tables and supplementary files (Rummagene). Names were converted to human gene symbols, whatever the organism studied; row order is not kept.

Column: pone.0145082.s006.docx-0-Genes
Caption: Gene functional annotation (**S2 Table**)  Functional annotation of the candidate/nearest genes in the detected QTL.(DOCX)  Click here for additional data file
Genes (6): CAST, FAM174A, FRMD8, LTBP3, PLCB4, SLC25A45
